Gene lists read by software from the paper's tables and supplementary files (Rummagene). Names were converted to human gene symbols, whatever the organism studied; row order is not kept.

Genes (5): OLIG2, SOX2, PROM1, ZEB1, GAPDH
Column: emmm0005-1196.pdf-11-Unnamed_1; emmm0005-1196.pdf-11-Unnamed_3

Genes (21): SNAI1, GFAP, PROM1, OLIG2, SOX2, NOTCH1, SNAI2, PTEN, GAPDH, MGMT, CD44, ROBO1, ZEB1, TOP2A, TWIST1, NF1, EGFR, MYB, PCNA, ZEB2, DLL3
Column: emmm0005-1196-SD1.pdf-1-Antigen
Caption: Figure S1. (A) SNAI1, SNAI2 and E-cadherin are expressed in hGBM L0, but not in the other two lines. (B) ZEB1 is the only EMT-associated factor analyzed that affects outcome in the TCGA dataset (REF). (C) ZEB1 is increased at the tumor edge of hGBM L1. Scale bars 10 µm. (D) Tumor mass cells (asterisks) are characterized by membrane-associated beta-catenin, which is absent in invasive cells. Note that invasive cells show no nuclear accumulation of beta-catenin (arrowheads). Scale bars 10 µm.Figure S2. (A) Beta-catenin is associated with the cell membrane in both control cells (shGFP) and ZEB1 knockdown, while only controls are positive for ZEB1. In addition, control cells appear more dispersed after plating. Scale bars 10 µm. (B) ZEB1 knockdown reduces ZEB1 mRNA levels in tumor-sphere cultures (representative data from hGBM L1, n = 3, t-test). ZEB1 knockdown increases cellular proliferation approximately twofold, whereas forced expression decreases proliferation rates (hGBM L0, n = 3, one-way ANOVA). (C) Threshold images generated from immunofluorescence staining depicted in Figure 2B. These images are used for measuring invasion indices. (D) Putative miR-200c binding sites in the 5′-UTR of c-MYB, SOX2, OLIG2 and CD133.Figure S3. (A) ROBO1 is preferentially localized at the cell membrane of control cells (shGFP), and absent in ZEB1 knockdown cells. Scale bar, 10 µm. (B) ROBO1 expression is increased by antagonizing miR-200 in ZEB1 knockdown cells, and decreased by forced expression of miR-200 in ZEB1 overexpressing cells. (C) Antagonizing miR-200 increases cell migration (n = 3; Mann–Whitney U-test). (D) ROBO1 knockdown reduces migration in a scratch assay (n = 3, Mann–Whitney U-test). (E) ROBO1 knockdown can be rescued by a non-targeted ROBO1 construct. (F) ROBO1 knockdown reduces tumor invasion in vivo (n = 5 animals each, one-way ANOVA). (G) Forced expression of ROBO1 rescues cell migration in ZEB1 knockdown cells, while ROBO1 knockdown reduces migration in ZEB1 overexpressing cells (n = 3; Mann–Whitney U-test).Figure S4. (A) Antagonizing miR-200 increases expression of c-MYB and MGMT, as well as chemoresistance in ZEB1 knockdown cells (n = 8, one-way ANOVA). (B) Forced expression of miR-200 reduces expression of c-MYB and MGMT in ZEB1 overexpressing cells, and results in reduced chemoresistance (n = 8, one-way ANOVA). (C) Knockdown of c-MYB reduces expression of MGMT, while overexpression of c-MYB increases MGMT levels. Both have no influence on ZEB1 expression. Resistance to TMZ is significantly reduced by c-MYB knockdown in vitro (n = 8, oneway ANOVA). (D) Chemoresistance in ZEB1-knockdown cells can be rescued by expression of c-MYB (n = 8, one-way ANOVA). (E) Knockdown of c-MYB reduces expression of MGMT and chemoresistance in ZEB1-overexpressing cells. (F) Rescue of MYB, MGMT and ZEB1 knockdown with respective untargeted constructs.Figure S5. (A) Bisulfite genomic sequencing of the MGMT promoter demonstrates no significant methylation chan [...]

Paper: PMC3944461
